Gene lists read by software from the paper's tables and supplementary files (Rummagene). Names were converted to human gene symbols, whatever the organism studied; row order is not kept.

Genes (9): ABCB1 ABCC1 ABCG2 CDH1 CDH2 SNAI1 SNAI2 ZEB1 ZEB2
Column: ADVS-11-2402327-s001.pdf-2-β-actin

Paper: PMC11425868
